Paper: PMC10758887
Gene lists read by software from the paper's tables and supplementary files (Rummagene). Names were converted to human gene symbols, whatever the organism studied; row order is not kept.

Column: main.nxml--Familial_genes
Caption: AD risk genesAPPPSEN1PSEN2SorL1APOEGSK3βDYRK1ATauPICALM
Genes (6): PSEN1, DYRK1A, PICALM, APP, APOE, PSEN2
